Paper: PMC12078666
Gene lists read by software from the paper's tables and supplementary files (Rummagene). Names were converted to human gene symbols, whatever the organism studied; row order is not kept.

Column: 41598_2025_Article_918.nxml-Table_4-Formula_code
Genes (5): F5, F2, F7, F3, ATP5PF
